Paper: PMC8996588
Gene lists read by software from the paper's tables and supplementary files (Rummagene). Names were converted to human gene symbols, whatever the organism studied; row order is not kept.

Column: 13148_2022_1266_MOESM2_ESM.xlsx-Table_S1B-Unnamed_6
Caption: methylation rate of at least 0.1 between NEC and non-NEC ileum samples (Additional file **2**)  Additional file 2. Supplementary Data Tables
Genes (320): CCL15, SLC26A1, TMIGD1, ACACB, SPINK1, SSTR5, INPP5J, ENPP2, SUB1, LITAF, SLC25A34, ADGRG1, FABP1, CTSG, GSDMB, FXYD4, TMC8, GSTM5, SDCBP2, ARHGEF38, AKR1C1, STX19, CLEC18A, TSKU, REG1A, SLC17A3, TRAF2, BTNL8, RIPOR2, COQ8B, XDH, ANKUB1, SEC23A, CYP4F12, VDR, ISG20, NGEF, RBPJ, ST6GALNAC1, SLC51B, MTFR1L, CCL16, CD82, SMIM24, NR0B2, SH2D3C, IQCK, C4orf51, CCL25, IGFALS, OLFM4, PLEKHJ1, RAMP1, MAB21L3, PRSS21, SPNS3, SLC25A23, DSG3, NTM, CYP3A5, SULT2B1, RNF223, CABP2, CATIP, IFI16, RNF186, C15orf62, OSM, NKPD1, DNAJC9, SLC6A19, SCHIP1, KRT36, SH2B2, ROS1, SPSB3, HKDC1, PLCB2, SLC30A10, B3GALT9, ICAM3, UNC5CL, PRR15L, TFF1, TNIP1, TMEM252, GZMA, FXYD3, AGMO, ANKS4B, A1CF, BST2, TSPAN31, TINAG, LFNG, KLK1, SCN7A, DCDC2B, PLEKHG7, KLHL6, HTR3A, C1orf116, C19orf33, VIL1, NAALADL1, SMC6, SEMA5A, ALDH3B2, PHLDB2, GIMAP8, GPT, LIMCH1, NLRP6, KLB, CLK4, ALPI, MYO7B, SGK2, FUT8, GGT6, RORC, MAB21L4, LRRC66, MEP1A, SLC34A3, CYP2W1, FUT3, PI3, BIN2, ZNF696, GUCY2C, NXPE2, APOA2, MMP1, NEUROD2, CKMT1A, PGLYRP1, GUCA1A, FABP2, CAMKK2, PAQR6, FABP6, ITLN1, SSTR3, PNRC2, CIDEC, KLK11, DOK2, PNLIPRP1, IL22RA1, GPD1L, MRPL48, SLC39A4, NLRC3, PLOD2, HPGDS, RALB, UBN2, UCN3, SMIM22, DPM2, LGALS4, IFNL1, HOXA9, EHF, IL32, PREP, RBBP8NL, NR1I3, FCAMR, PTPRH, INPP5D, FAM107A, SYT8, PKD1L3, TNNI3, C22orf15, ANXA9, RAB26, SULT2A1, HNF1A, MMP10, HNF4A, CBLN3, CYP7A1, NLRP3, PLA2G2A, ATOH8, IFFO1, GNL3, GALNT8, TSPAN32, GCSAML, APOD, STPG3, MISP, MMP20, TM4SF1, ARHGAP30, PDZK1IP1, ELMO3, APOBEC1, SMARCA2, IGSF23, CSF3, CASP4, PLA2G12B, C1orf162, TSPAN8, SPI1, LIMD2, FAM124B, PTPN7, ADH6, PAQR7, MYH14, MFSD6L, PRIM2, RDH5, ADGRA2, C9orf152, GALNT6, BNIP5, ITGAM, C4BPB, CCL28, TMEM204, SH3YL1, STEAP1B, FRK, TCP10L, SUSD2, KRT15, DIO2, SMIM31, PRDM7, HAVCR1, MTMR11, ELF3, MYRFL, SLC7A9, LTB4R, C11orf21, BAIAP2L2, NHERF4, KCNJ16, PPP1R14D, RHOBTB2, KRT8, UTS2B, RSPH6A, SPATA12, CD28, OR2A12, TFF3, PFKFB2, CA9, RGS1, SLC2A14, MLC1, PRKCD, RND3, BLNK, CALD1, WDR72, CCN5, CLRN1, NR5A2, KRTCAP3, IL40, TMEM238L, CD93, LRRFIP2, GUCA2A, RNF19A, GPR75, CD48, SRC, ZC3H12D, SACK1E, CDX1, ZNF217, PM20D1, IL17REL, BCAR1, VSIG10L2, BBC3, CDH18, CPN1, ANKRD40CL, NQO2, TCAP, C16orf54, MDFI, MYO1G, SRI, ALDH3A1, LGALS8, CIDEB, TM4SF4, MYO16, S100A14, SLC38A8, MSLN, HSD17B14, ARHGDIB, CDK5RAP3, AKR1C4, TLDC2, ACOX2, DECR2, TP53I3, LEKR1, IQCN, NAT2, SULT1A4, GPR75-ASB3, ECM2, SLC13A1, LZTFL1
